Paper: PMC8065293
Gene lists read by software from the paper's tables and supplementary files (Rummagene). Names were converted to human gene symbols, whatever the organism studied; row order is not kept.

Column: main.nxml--Antigen
Caption: this review, we briefly summarize the recent clinical success of several novel antigen-redirected CAR-Ts (**Tables 1**)  Some of the CAR-T therapy target antigens that are currently or planned to be under clinical investigation. Data from Clinicaltrials.govALPPCS1 (SLAMF7)R/R multiple myelomaCLDN18.2Gastric cancerAXLTM4SF1ICAM-1L1CAM (CD171)CD4CD5CD7T-cell acute lymphoblastic lymphoma, T-cell acute lymphoblastic leukemia, non-Hodgkin T-cell lymphomaCD10CEAFLT3CD70CD30CD37CD147
Genes (13): ALPP, AXL, BSG, CD37, CD4, CD5, CD7, CD70, FLT3, ICAM1, MME, TM4SF1, TNFRSF8
